Gene lists read by software from the paper's tables and supplementary files (Rummagene). Names were converted to human gene symbols, whatever the organism studied; row order is not kept.

Genes (6): BCL2A1 ICAM1 ITGB3 MMP13 PLAT PRKCB
Column: DM2021-4129993.nxml--Target
Caption: targets that showed an affinity with Resveratrol are further listed in Figure 9 and **Table 3**  The docking scores of Resveratrol and rapamycin with key proteinsPLATMMP13PRKCBICAM1ITGB3BCL2A1

Paper: PMC8463930
